Paper: PMC5095871
Gene lists read by software from the paper's tables and supplementary files (Rummagene). Names were converted to human gene symbols, whatever the organism studied; row order is not kept.

Column: BDI-18-520-s002.xlsx-Sheet1-Unnamed_2
Caption: Click here for additional data file
Genes (40): AGAP1, ANK3, CACNA1C, CEACAM21, CNNM2, CNTNAP2, CSMD1, DGKH, ITIH1, ITIH4, LAMP3, LMAN2L, LSM1, MAD1L1, MCTP1, MPC2, NALCN, NCAN, NCKAP5, NFIA, NFKB1, NKAPL, NOTCH4, NT5C2, PALB2, PIK3C2A, PPM1M, PRSS35, RIN2, SDCCAG8, SPTLC1, SYNE1, TCF4, TENM4, TOP6BL, TRIM26, TSPAN18, VRK2, ZNF804A, ZSWIM6
